Paper: PMC12211520
Source: Rummagene, which extracts columns of genes from supplementary tables. Genes are given as human symbols even where the study used another organism, and not in the table's order.

Column: 12880_2025_1749_MOESM4_ESM.csv--Unnamed_1
Genes (767): ABAT, ABCA1, ABCB1, ABCD1, ABHD3, ABTB1, ACADM, ACAP1, ACP5, ACTG1, ACTN4, ACTR3, ADA2, ADAM12, ADAM28, ADAM8, ADAMTS12, ADAMTS3, ADCY9, ADGRE1, ADGRE3, ADRM1, AHCYL1, AHCYL2, AHNAK, AHSA1, AICDA, AIF1, AIM2, AKNA, AKR7A3, AKT3, ALCAM, ALDH1A2, ALDH3A2, ALDH9A1, ALOX15, AMPD2, AMT, ANK1, ANKRD22, ANXA5, APOBEC3A, APOL3, AQP3, AQP9, ARHGAP10, ARHGAP15, ARHGAP25, ARL1, ASB2, ASGR1, ASGR2, ATIC, ATM, ATP10D, ATP5F1A, ATP5F1B, ATP5MG, ATP6V1A, ATP6V1B2, AXL, B3GALNT1, B3GALT2, B3GAT1, BACH2, BASP1, BBS12, BCL11B, BCL2, BCL2L1, BCL6, BIRC3, BIRC5, BLK, BMI1, BRIP1, BST1, BST2, BTN2A2, BTN3A2, BTNL8, BZW2, C1GALT1C1, C1QB, C1QC, C1orf162, C1orf54, C2CD4A, C2CD4B, C3AR1, C5AR2, C5orf15, CA2, CALD1, CAMTA1, CAPG, CAPZA1, CARD8, CASP3, CASP5, CASQ1, CAVIN2, CBX6, CCDC88A, CCL1, CCL13, CCL14, CCL18, CCL20, CCL21, CCL23, CCL26, CCL3L1, CCL3L3, CCL4, CCL5, CCNA1, CCNA2, CCNB1, CCR2, CCR5, CCR7, CCR9, CCT6B, CD101, CD109, CD14, CD151, CD160, CD180, CD19, CD1D, CD2, CD200, CD207, CD209, CD22, CD27, CD300E, CD300LB, CD300LF, CD302, CD33, CD36, CD37, CD38, CD3D, CD3E, CD3G, CD4, CD40, CD47, CD48, CD52, CD53, CD55, CD59, CD6, CD63, CD68, CD69, CD7, CD70, CD72, CD79B, CD83, CD84, CD86, CD8A, CD96, CDA, CDC25C, CDC5L, CDC7, CDH2, CDH3, CDHR1, CDK5, CDK5R1, CDKN3, CEACAM3, CEACAM8, CEBPA, CENPF, CETN3, CFHR3, CFL1, CFLAR, CFP, CHRM3, CHST12, CHST15, CLCN5, CLEC10A, CLEC17A, CLEC1A, CLEC4A, CLEC4C, CLEC5A, CLEC7A, CLEC9A, CLIC2, CLIC3, CLTB, CMA1, CMKLR1, CNPY3, CNPY4, CNR1, CNR2, COL23A1, COL4A1, COL4A4, COL5A3, COX7A2L, CPA3, CPM, CR2, CREB1, CREB3L4, CREB5, CRTAM, CRTC2, CRTC3, CRYBB1, CSE1L, CSF1, CSF1R, CSF2, CSF2RA, CSF3R, CSNK2A2, CSRP2, CSTA, CSTB, CTBS, CTPS1, CTSD, CTSG, CTSS, CTSZ, CXCL1, CXCR1, CXCR2, CXCR4, CXCR6, CYBB, CYLD, CYP27A1, CYP27B1, CYRIA, CYTH1, DAB1, DAB2, DACH1, DAPK1, DAPK2, DAPP1, DARS1, DAXX, DAZAP2, DBNL, DCAF12, DDX17, DDX55, DEPDC5, DGKH, DHFR, DLC1, DLEU7, DLL4, DNAJC12, DOC2B, DOCK9, DPP4, DPYD, DRC2, DUSP14, DUSP2, DUSP6, DYNLL1, DYRK2, EGR3, EIF1, EIF3M, EIF4A1, ELMO2, ELMOD3, EMP1, EMP3, ENC1, ENG, ENPP1, ENTPD5, ERBB3, ESCO2, ETS1, EVI5, EXO1, EXOC6, EXOSC9, EZH2, F11R, F12, F13A1, FABP1, FABP5, FADD, FASLG, FBXO30, FCAR, FCER1A, FCER1G, FCGR1A, FCGR2A, FCGR2B, FCGR2C, FCGR3A, FCGR3B, FCN1, FCRL1, FCRL2, FCRL3, FCRL4, FCRL5, FCRL6, FCRLA, FERMT3, FES, FFAR2, FGF18, FGF2, FGF7, FKBP4, FLT3LG, FN1, FOSB, FOSL1, FOXP3, FPR1, FPR2, FRAT2, FRMD4A, FST, FSTL1, FTL, FUCA1, FURIN, FUT4, FUT5, FYN, FZD2, FZR1, GAB3, GABARAP, GASK1B, GATA2, GATA3, GATM, GBP3, GDE1, GEMIN6, GFPT2, GIPR, GLIPR1, GLS2, GLUD1, GM2A, GMPR, GNAI1, GNG7, GNLY, GPR137B, GPR18, GPR183, GPR25, GPR27, GPR65, GPRC5C, GPSM3, GPT2, GPX1, GRB2, GREM2, GRIN1, GSS, GSTA4, GUSB, GZMA, GZMH, GZMK, GZMM, HAL, HAPLN3, HAVCR1, HDAC9, HDC, HDGFL2, HELLS, HEY1, HIGD1A, HIVEP2, HK3, HLA-DMB, HLA-DOB, HLA-DPA1, HLA-DPB1, HLA-DQA1, HLA-DQA2, HLA-E, HNMT, HOXA1, HRH1, HS2ST1, HS3ST1, HSD11B1, HSPA4, HSPA6, HSPB6, HTR2B, HUNK, HVCN1, IARS1, ICAM2, ICAM3, IDH3A, IFI16, IFITM2, IFT80, IGF1, IGF2, IGFBP5, IGSF6, IKZF1, IL10RB, IL12A, IL17A, IL17C, IL17F, IL17RA, IL17RC, IL17RE, IL18BP, IL1RN, IL21R, IL23A, IL26, IL2RB, IL32, IL34, IL3RA, IL4R, IL5RA, ILDR1, INKA2, INPP5F, IRAG2, IRF1, ISM2, ITGA2B, ITGA4, ITGA9, ITGAL, ITGAM, ITGB1, ITGB2, ITGB4, ITIH2, ITK, IVNS1ABP, KANK2, KDM4C, KIF11, KIR2DL1, KIR2DL2, KIR2DL3, KIR2DS1, KIR2DS2, KIR2DS4, KIR2DS5, KIR3DL1, KIR3DL2, KIRREL3, KLF5, KLHL21, KLHL7, KLRC1, KLRF1, KLRG1, KNTC1, KRT23, KRT80, KRT86, L1CAM, LAIR2, LAMC1, LAMP2, LAMP3, LCK, LCORL, LDB3, LGALS1, LGMN, LILRA5, LILRB5, LIME1, LIPA, LMNB1, LONRF3, LRP1, LRRC32, LRRC42, LSP1, LST1, LTC4S, LTK, MAGED1, MAK, MAN1B1, MAPK7, MARCKSL1, MARCO, MBP, MC5R, MDH1, METRNL, METTL21A, MFAP3L, MGAM, MICA, MICAL3, MICB, MINPP1, MLST8, MMD, MMP12, MMP15, MMP25, MNDA, MOCOS, MPL, MPZL1, MRC1, MS4A1, MS4A2, MS4A6A, MSRB1, MYC, MYL6B, NAA16, NCAM1, NCF1, NCOA4, NCR1, NCR2, NDUFB9, NEFL, NFATC2IP, NFKBIA, NIBAN3, NKG7, NME8, NOL11, NOS2, NOTCH3, NPL, NR4A3, NRP1, NRP2, NTRK1, NUCB2, NUF2, OFD1, OGT, OSBPL1A, P2RX5, P2RY10, P2RY14, PARVG, PDCD1, PDCD1LG2, PDCD6, PDE4B, PDE6C, PDGFRL, PDIA4, PDPN, PELO, PGGHG, PHLDA1, PHRF1, PIK3IP1, PILRA, PKD2L2, PKM, PLA2G4A, PLAU, PLEK, PNOC, PNPLA6, PORCN, PQBP1, PRC1, PRDX1, PROK2, PRSS23, PSAP, PSAT1, PSMC4, PTGDR2, PTGER2, PTGES2, PTGIR, PTGS1, PTGS2, PTRH2, RAB1A, RAB27B, RAB38, RAE1, RAET1E, RALB, RARA, RBMS3, RCSD1, RDX, REPS1, RETNLB, RETREG1, RGS1, RGS16, RHOA, RNASE2, RNASE3, RNF125, RNF128, RNF141, RPL37A, RPS24, RPS7, RPS9, RRAGD, RRP12, RTKN2, RUBCN, RUNX2, RYR1, S100A12, S100A4, S100A8, S100A9, SAMSN1, SAV1, SCG2, SDCBP, SEC14L1, SELE, SELL, SELP, SERTAD2, SETD7, SFXN3, SH2D6, SH3KBP1, SIGLEC1, SIGLEC10, SIGLEC14, SIGLEC5, SIGLEC6, SIGLEC7, SIGLEC8, SIGLEC9, SIK1, SIRPA, SIRPG, SIT1, SKAP1, SLA, SLAMF9, SLC15A3, SLC18A2, SLC25A37, SLC35B3, SLC6A4, SLC7A7, SMAD4, SMCO4, SNURF, SORL1, SOX5, SP100, SPCS3, SPIB, SPP1, SRA1, ST3GAL6, ST8SIA4, STAB1, STAC, STAP1, STAT5A, STAT5B, STEAP4, STX4, SYNM, TACSTD2, TAGAP, TAL1, TBX21, TCL1A, TEX264, TFEC, THBD, THUMPD2, TIGIT, TIMM13, TIPIN, TLR8, TLR9, TMBIM6, TMED2, TMPRSS3, TNFAIP2, TNFRSF10C, TNFRSF11A, TNFRSF17, TNFRSF1A, TNFRSF6B, TNFSF14, TNIP2, TOGARAM2, TOX4, TPK1, TRADD, TRAF1, TRAF3IP2, TRAT1, TREM1, TREM2, TREML1, TREML4, TRIB2, TSLP, TXNIP, TYRO3, UBA52, UBASH3A, UBD, ULBP1, UPK3A, UPP1, UQCRB, USP9Y, VCAM1, VIM, VNN1, VNN2, WIPF1, WNT5B, XPO6, XRCC6, YBX2, ZAP70, ZCCHC2, ZCRB1, ZEB2
